Source: Rummagene, which extracts columns of genes from supplementary tables. Genes are given as human symbols even where the study used another organism, and not in the table's order.

Genes (8): KRT7, KRT9, KRT17, KRT19, KRT3, KRT20, KRT16, KRT15
Column: ijms-25-05597.nxml-Table_3-Keratin

Paper: PMC11172080
